Paper: PMC12661816
Source: Rummagene, which extracts columns of genes from supplementary tables. Genes are given as human symbols even where the study used another organism, and not in the table's order.

Column: 13059_2025_Article_3878.nxml-Table_1-Region
Genes (7): MT-ND4 MT-ATP8 MT-CO1 MT-ND5 MT-CO3 MT-ATP6 MT-CYB
